Paper: PMC9521910
Source: Rummagene, which extracts columns of genes from supplementary tables. Genes are given as human symbols even where the study used another organism, and not in the table's order.

Column: pone.0274879.s006.xlsx-Supplementary_Table_2-S2_Table_UF-associated_genes_discovered_by_the_FUMA-SNP2GENE_process; pone.0274879.s006.xlsx-Supplementary_Table_2-Unnamed_1
Caption: FUSION overlapped with those identified by the SNP2GENE and/or the MAGMA (S2B Fig and **S2 Table**)  UF-associated genes discovered by the FUMA-SNP2GENE process.(XLSX)  Click here for additional data file
Genes (69): ABCB9, ACAT1, ACTRT3, ARL14EP, ARL6IP4, ATM, ATP1B2, BET1L, C11orf65, CD68, CDC42, CDK2AP1, CELA3A, CIMAP1A, CUL5, DMRT1, DNAH2, DNM3, EIF4A1, ELF1, EXPH5, FIP1L1, FOXO1, FSHB, FXR2, GREB1, KANK1, KMT5A, LNX1, LRRC31, LRRC34, LRRIQ4, MCM8, MPDU1, MPHOSPH9, MRPS31, MTRFR, MYNN, NLRP6, NPAT, OGFOD2, PITPNM2, POGLUT3, POLR2A, PSMD13, RIC8A, RILPL2, SBNO1, SCGB1C1, SENP3, SIRT3, SLC25A15, SLC38A1, SLC38A2, SOX15, STN1, SULT1B1, SULT1E1, SYNE1, TERT, TNFSF12, TNFSF12-TNFSF13, TNFSF13, TNRC6B, TP53, UGT2A1, WNT4, WRAP53, WT1

Column: pone.0274879.s006.xlsx-Supplementary_Table_2-Unnamed_8
Genes (70): ABCB9, ACAT1, ACTRT3, ARL14EP, ARL6IP4, ATM, ATP1B2, BET1L, C11orf65, CD68, CDC42, CDK2AP1, CELA3A, CIMAP1A, CUL5, DMRT1, DNAH2, DNM3, EIF4A1, ELF1, EXPH5, FIP1L1, FNDC3A, FOXO1, FSHB, FXR2, GREB1, KANK1, KMT5A, LNX1, LRRC31, LRRC34, LRRIQ4, MCM8, MPDU1, MPHOSPH9, MRPS31, MTRFR, MYNN, NLRP6, NPAT, OGFOD2, PITPNM2, POGLUT3, POLR2A, PSMD13, RIC8A, RILPL2, SBNO1, SCGB1C1, SENP3, SIRT3, SLC25A15, SLC38A1, SLC38A2, SOX15, STN1, SULT1B1, SULT1E1, SYNE1, TERT, TNFSF12, TNFSF12-TNFSF13, TNFSF13, TNRC6B, TP53, UGT2A1, WNT4, WRAP53, WT1

Column: pone.0274879.s013.docx-0-ID
Caption: Submitted filename: Response to Reviewers.docx  Click here for additional data file
Genes (16): ALDOC, ARL14EP, ARL6IP4, FGFR4, FOXO1, HEATR3, KBTBD7, KMT5A, LYG1, MPHOSPH9, MRPS31, PSMD13, REV1, SBNO1, SLC38A2, UIMC1

Column: pone.0274879.s007.xlsx-Supplementary_Table_3-S3_Table_Colocalization_test_results_of_COLOC-prioritized_and_significant_TWAS_genes
Caption: and MRPS31 were replicated in colocalization analyses (PP3+PP4 > 0.8 and PP4/PP3 > 2) (**S3 Table**)  Colocalization test results of COLOC-prioritized and significant TWAS genes.(XLSX)  Click here for additional data file
Genes (17): ALDOC, ARL14EP, ARL6IP4, FGFR4, FOXO1, HEATR3, ID1, KBTBD7, KMT5A, LYG1, MPHOSPH9, MRPS31, PSMD13, REV1, SBNO1, SLC38A2, UIMC1
